Paper: PMC12533375
Source: Rummagene, which extracts columns of genes from supplementary tables. Genes are given as human symbols even where the study used another organism, and not in the table's order.

Column: ADVS-12-e02297-s002.pdf-3-Gene_Name
Genes (8): ALDOC, HK2, IL1R2, LDHA, PGAM1, PGK1, PKM, TPI1
